Gene lists read by software from the paper's tables and supplementary files (Rummagene). Names were converted to human gene symbols, whatever the organism studied; row order is not kept.

Genes (387): SORBS3, PENK, DOT1L, NSL1, ADAD2, GNE, BPNT1, ATR, THAP3, RPGRIP1L, PTCH2, HMCN1, DAPP1, MAPK3, RNF24, DIPK2B, TAL1, ORAI3, UBR5, FAAH, PTPRF, NDST3, ABT1, CCL27, SH2B1, TACC2, HES2, TFDP2, SESN2, HIPK3, AGTRAP, TSPAN2, RUNX3, G6PC2, EGLN1, SP1, LMX1A, RC3H2, PTGDS, IPO13, PDGFC, BRWD1, AP3M1, DAZL, AURKB, PAQR5, TREH, LCNL1, ADAM2, GSX2, DEK, LCN12, CCL22, TPST2, TACC1, FREM2, NTAQ1, CD3G, RHEB, SYNPO, DEDD, NBAS, FRAS1, ATG7, KIFC3, XRCC5, DPH7, EXOC5, ABCF3, CPLX3, RPN2, TPO, NODAL, HRG, IRF5, OR1K1, MYO9A, VASH2, ERN1, CLINT1, EHBP1, IL27, TSPY8, GRK5, GNAI2, DPH2, PAG1, ARSK, RELN, EAF1, TNNC2, SSBP4, ATL1, MYOZ3, FGL2, NUDT21, PRDX3, AKTIP, SDSL, AMBP, EYS, BRD2, NFIL3, OSTN, SPRY3, LSG1, ARMC5, PRDX1, PAK2, CDIPT, NIPAL4, ASTE1, TLE1, XRN1, PTN, RSRP1, TAPT1, NPDC1, RAB38, STX1B, NR1H4, RNF4, BEST1, ASAP1, NOL9, ESYT3, PTPRM, DBX1, GSE1, SMDT1, DCTN3, IL1R1, RHCG, NSMF, ZBTB6, CALN1, FBXW12, GIGYF2, BEST4, HSPA5, MMP16, TUSC3, IGFBP5, CXCR6, DOCK3, KIF2C, PLEK2, NEK5, SPC25, PIAS4, CREB3, NUDT8, GBA2, NR6A1, DDC, ABCC4, DAPK3, DUS3L, PBX3, NDOR1, LIPH, TRAF2, SCAI, TM2D3, NAA11, F13A1, VWF, CDK20, ETV5, FANCG, SMC1B, MAP1A, CISH, NRG1, TBPL2, FABP5, PHF13, MUTYH, TPM2, PCLO, IP6K2, BBS2, CSK, OVCH1, NLRC3, CEP19, KCP, TMTC2, FBXW5, PPP4C, KCND2, MAST2, SOX30, HTT, AMHR2, TLN1, NSF, NGEF, TESK2, PTK2B, TENM2, EEF2, KAT8, ROR1, GDPD2, ANKS3, ZMIZ1, SLX4, SPG7, UBE2C, CCM2L, CSMD1, SGMS2, GDF15, SYF2, ACOT8, TBX10, TSG101, ATF3, PSD2, CORIN, ST3GAL3, CHRD, SNX21, FANCI, NLE1, NEK11, ZNF25, TRIB3, GDPD3, TBX6, WDR5, PLAG1, KMO, ETAA1, TRAP1, PPIF, MGRN1, FRYL, COPB2, FZD4, CLVS1, UBR4, PEX3, SACM1L, CTF1, KIF23, MYLIP, ATAD2, EME2, NTMT2, STK40, FADS3, AP1M2, DOP1A, DTX3L, SCN7A, GPHN, SIT1, MBD5, MAPK8IP3, KRT81, ARF4, MORC3, GRHL2, KRT7, AMFR, ESPL1, HERC3, KANK4, MYO1B, ADAT2, CD3D, APOBR, PPIA, OR5C1, SRPK2, POLH, TOE1, CYLD, RFX3, MBD1, WEE2, APOL3, ACER1, ARMC8, U2SURP, ACOT2, AMPD1, DIP2A, TSHB, VSX2, PARL, YPEL3, CASP3, IKZF1, DDX54, PDE8B, NASP, PPIP5K1, FNDC8, TTC28, PRDX6, WDR37, COA8, BMPER, TAF1C, ALDOA, MICU1, LAMB2, SUN3, PARP9, PIGP, TTLL5, PID1, ADARB2, RFTN1, DDX1, AP2M1, SPEG, GAA, DLG3, CLCN2, VDAC2, PCGF5, RECK, WDFY2, DNM1L, IKZF5, CLCN4, TNS2, CCL19, BECN1, DDX6, DMBX1, LHX5, ODR4, PER2, ULK3, SRRD, GNAT1, ATP7B, TRPC7, JMY, NEK6, RPL14, GNAO1, SMYD2, OBSCN, DPH3, PLK3, FYCO1, WDR41, CD3E, CSTA, BMP2, DOCK4, XRCC1, GRK4, XIRP2, KLHL1, FANCF, DTX1, MT3, NUMB, HABP2, SLC25A30, GLP1R, CYCS, ADGRV1, MVP, OTX2, RTCB, ACOT4, GRK7, LAMB1, SUDS3, MT4, SLC51A, BAAT, DPP8, DHX36, ABCC5, GRIA1, RCN1, HECW2, DCAF1
Column: 12983_2020_379_MOESM9_ESM.xlsx-Sheet1-Unnamed_5
Caption: to be potentially selected regions associated with adaptation to an arid-desert environment. We identified **9**  Additional file 9: Table S9. List of genes in the overlapping regions selected by the top 5% highest XP-EHH values for Tarim red deer in XP-EHH analyses

Genes (77): ST3GAL3, BMPER, CSTA, ASAP1, FBXW5, PENK, NR1H4, KAT8, PPIP5K1, TRAP1, ATP7B, DPP8, MT4, PLAG1, DMBX1, MICU1, TSPAN2, ESPL1, LCN12, ABCC5, SPRY3, HMCN1, RUNX3, DOP1A, MUTYH, NR6A1, BAAT, GRK5, PPIF, SPEG, FYCO1, PRDX3, TRAF2, HIPK3, GNAI2, RHCG, HTT, TTLL5, GRK4, PDGFC, ANKS3, CALN1, PBX3, PIGP, FBXW12, PTCH2, CORIN, RFX3, SGMS2, AMHR2, TESK2, VSX2, ABT1, CLCN2, ALDOA, RECK, IPO13, DAPP1, RPL14, CDIPT, CXCR6, DPH2, MMP16, XRCC5, TOE1, DUS3L, CSMD1, CDK20, BEST1, FAAH, DOCK3, PRDX1, ACER1, MAP1A, SP1, MYLIP, SRPK2
Column: 12983_2020_379_MOESM10_ESM.xlsx-sheet_1-Unnamed_5
Caption: 153 overlapping candidate genes for adaptation to an arid-desert environment (Fig. 4d, Additional file **10**)  Additional file 10: Table S10. List of genes in the selected overlapping regions by top 5% highest log2 (θπ•control/θπ•Tarim red deer) and top 5% highest Z (FST) for Tarim red deer as well as the significance of these genes in XP-EHH (XP-EHH value) analyses

Genes (159): TOE1, ADCY9, ALDOA, PRDX3, REG4, ASAP2, PHB1, MAPKAP1, RHCG, ESPL1, XRCC5, APLP1, CDIPT, TAMALIN, PENK, SGMS2, FBXW5, TTLL5, HMCN1, NR6A1, GMPR2, SRPK2, NSUN4, ATP7B, SOAT2, KIF15, CDK20, TRIO, FAAH, RPL14, PIGP, NGEF, TRAP1, INMT, HIPK3, CORIN, MAP1A, CALU, RUNX1, CNFN, DOCK3, PLAG1, BAAT, AMHR2, P2RY12, TAF5L, MYG1, CXCR6, PPIP5K1, KAT8, TINF2, IFT20, APTX, LRP2, PBX3, EDAR, DPP8, BMPER, TNPO3, ALG5, TTC28, DOP1A, KANK3, COPZ2, PPIF, ZIC1, CYLC1, MT4, BEST1, PTCH2, SPEG, TESK2, TRAF2, CFHR5, GNAI2, DNAI1, MYLIP, ACER1, IGFBP6, JMY, MICU1, MUTYH, ABCC5, NR1H4, DPH1, MUSK, COL4A5, ZHX1, AUTS2, SP1, MTF2, FYCO1, WNT7A, BPHL, ZNF48, FBXW12, PDGFC, SYNE1, ABT1, ASAP1, GRK5, DAPP1, CSTA, CHFR, DMBX1, OPN5, CSMD1, TUFT1, IAH1, RECK, CALN1, CFHR2, ANKS3, HECW1, SCLT1, IGF2R, AAAS, PAX7, SFXN2, CLCN2, TGM1, TUT7, SF3B4, SSU72, LCN12, SRSF1, PDPK1, COPG2, TNS3, PKP2, DPH2, SPRY3, CPSF3, MEST, CASP8, UFD1, DR1, RFX3, TSPAN2, EPM2A, CRHR2, SMG6, RUNX3, HTT, CHD9, RIPK1, WDR90, IPO13, MMP16, PRDX1, DUS3L, VSX2, PGM3, SLC61A1, ST3GAL3, GRK4, F13B, LZIC, ANK1
Column: 12983_2020_379_MOESM8_ESM.xlsx-Sheet_1-Unnamed_6
Caption: and the θπ ratio cut-off values, Z(FST) > 0.734 and log2 (θπ ratio) > 0.**8**  Additional file 8: Table S8. List of genes in the overlapping regions selected by the top 5% highest log2(θπ•control/θπ•Tarim red deer) and top 5% highest Z(FST) scores for Tarim red deer

Paper: PMC7565370
